Paper: PMC8041889
Source: Rummagene, which extracts columns of genes from supplementary tables. Genes are given as human symbols even where the study used another organism, and not in the table's order.

Column: 41598_2021_Article_86961.nxml--ID
Caption: ten GCMs in the CMIP of the Intergovernmental Panel on Climate Change (IPCC). Table **3**  The basic information of the selected 10 GCMsG1G2G3G4G5G6G7G8G9G10
Genes (6): BAG6, C6orf47, CLIC1, GPANK1, MSH5, PRB3
